Source: Rummagene, which extracts columns of genes from supplementary tables. Genes are given as human symbols even where the study used another organism, and not in the table's order.

Genes (6): RPS5 RPS20 RPS19 RPS16 RPS17 RPS18
Column: 41467_2025_59396_MOESM1_ESM.pdf-6-Ref

Paper: PMC12041386
